Paper: PMC7661485
Source: Rummagene, which extracts columns of genes from supplementary tables. Genes are given as human symbols even where the study used another organism, and not in the table's order.

Column: Table_2.DOCX-0-GENE
Caption: American College of Medical Genetics and Genomics Guidelines (17). The variants are presented in **Supplementary Table 2**  Click here for additional data file
Genes (13): LAMP2, CASQ2, SOS1, FOXRED1, DSG2, SYNE1, MYBPC3, TXNRD2, TTN, LAMA4, DMD, NEXN, SCN5A

Column: Table_1.DOCX-0-ABCC9
Caption: a targeted commercial cardiomyopathy panel including 103 genes by Blueprint Genetics Ltd. (listed in **Supplementary Table 1**)  Click here for additional data file
Genes (101): CTF1, RBM20, LDB3, MYOZ2, ACTC1, DSP, DTNA, EMD, SYNE2, TPM1, HFE, NRAS, CSRP3, TMEM43, NEXN, TMPO, PSEN2, SHOC2, DNAJC19, GAA, MAP2K2, CRYAB, FOXRED1, TMEM70, FHL2, DMD, MAP2K1, MYLK2, GATAD1, GUSB, BAG3, FKTN, CASQ2, CBL, TTN, CTNNA3, PSEN1, SCN5A, CAV3, MRPL3, ANKRD1, LAMP2, MYH7, ACTN2, JPH2, SGCD, SDHA, GLA, MIB1, ILK, MYH6, XK, MYOM1, VCL, SYNE1, PLN, TNNC1, DSG2, MYPN, AGL, RAF1, MYBPC3, TCAP, GLB1, DOLK, PRKAG2, SOS1, TNNT2, FHL1, RYR2, PTPN11, KRAS, TGFB3, COA5, MYL2, DNM1L, BRAF, MYL3, HRAS, DES, EYA4, TRIM63, ACADVL, DSC2, SCO2, FXN, ATP5F1E, DMPK, SPRED1, JUP, TTR, TSFM, TXNRD2, SLC25A3, PDLIM3, NEBL, TNNI3, LMNA, CALR3, LAMA4, PKP2
